Paper: PMC11459127 (part 1 of 2)
Gene lists read by software from the paper's tables and supplementary files (Rummagene). Names were converted to human gene symbols, whatever the organism studied; row order is not kept.

Column: pnas.2406837121.sapp.pdf-0-Unnamed_6
Genes (6): KRT15 KRT18 KRT19 KRT28 KRT35 KRT8

Column: pnas.2406837121.sd01.xlsx-KRT_Genes-Unnamed_9
Genes (19): KRT12 KRT14 KRT15 KRT16 KRT17 KRT18 KRT19 KRT222 KRT23 KRT28 KRT34 KRT35 KRT38 KRT5 KRT7 KRT75 KRT8 KRT80 KRT81

Column: pnas.2406837121.sd01.xlsx-ER_and_ER-target_genes-Unnamed_0
Genes (6): CCND1 CCT2 CTSD ESR1 PGR TFF1

Column: pnas.2406837121.sd04.xlsx-Sheet1-Luminal
Genes (142): ABCC11 ABCC12 ABCC8 ACMSD AFF3 AGR2 AGR3 AGTR1 AKR7A3 ANKRD30A ANKRD30B APOF AR ASCL1 BCAS1 BMPR1B BPIFB2 CA12 CAPN8 CARTPT CBLN2 CCDC170 CCDC196 CDC20B CDHR4 CEACAM5 CHAD CHGA CHGB CIMIP1 CLDN25 CLEC3A CLSTN2 CPA6 CPB1 CPLX2 CST5 CST9 CST9L CYP2A13 CYP2A6 CYP2A7 CYP2B6 CYP4B1 CYP4F8 CYP4Z1 DEGS2 DHRS2 DNAJC12 DNALI1 EMX1 ERBB4 ESR1 F7 FGF10 FOXA1 FSIP1 GFRA1 GHRH GLRA3 GP2 GPR139 GRPR HEPACAM2 HMGCS2 HPX IGDCC3 IL20 INSYN2A KCNC2 KCNJ3 KLHDC7A KLHL1 LRRC31 MAPT MCCD1 MLPH MS4A8 MUC2 NAT1 NDST4 NEK10 NLRP8 NOVA1 NSG2 NXPH1 OTOR PDZK1 PGLYRP2 PGR PHGR1 PLEKHD1 POTEB POTEC POTED PRLH PRR15 PTPRT PVALB RGS22 S100G SCGB1D2 SCGB2A2 SCUBE2 SERPINA11 SERPINA6 SEZ6L SLC16A6 SLC26A3 SLC30A8 SLC44A4 SLC6A4 SLC7A13 SLC7A2 SNTN SPAG6 SPMIP5 SRARP SYNPO2L SYT1 SYT9 SYTL5 TAT TBC1D9 TEKT1 TFF1 TFF3 THSD4 TMPRSS6 TPRG1 TPSG1 TRH TSPAN1 TTC36 TUBA3D TUBA3E UGT2B11 UGT2B15 UGT2B17 UGT2B28 UGT2B4 VSTM2A

Column: pnas.2406837121.sd04.xlsx-Sheet1-Basal
Genes (407): A2ML1 ABCA13 ACADSB ACOX2 ACTR3B ADM ADRA2A ADSL AGXT AKR1C1 ALKAL2 AMIGO2 AMTN ANK3 ANP32E ANXA8 APOD APPL2 AQP3 ART3 ASS1 ATOSA ATP6V1G1 B3GNT5 BCAM BCL11A BLVRA BPI BTG3 BTN3A3 C11orf86 C1QL2 C5orf46 C6orf15 CA12 CA6 CALB2 CALML5 CALU CARD18 CBR1 CBX2 CCKBR CCL5 CCL8 CCND1 CCNE1 CD3D CD59 CDC20 CDCA7 CDH1 CDH19 CDH3 CDK6 CDKN2A CDKN2D CEACAM6 CEBPB CFB CHI3L2 CIB2 CLCA2 CLDN10 CLDN6 CLIP4 CLP1 CMTM7 CNN3 COL11A2 COL9A1 COL9A3 COX6C CRABP1 CRYAB CSN3 CSTA CT83 CTPS1 CX3CL1 CXCL1 CXCL10 CXCL13 CXCL14 CXCL5 CXCL8 CXCL9 CYB5A CYFIP2 CYP2A7 DEFB1 DGUOK DIP2B DLX6 DMRT1 DNER DSC2 DSC3 DSG1 DST DUSP16 DUSP4 EBNA1BP2 EGFR ELF5 EN1 ERBB2 ERI3 ESR1 ESX1 EXT2 FABP5 FABP7 FAM110A FAM171A1 FAM3D FBP1 FDCSP FEZ1 FGF21 FGFBP1 FGFR4 FLRT3 FMOD FOLR1 FOXA1 FOXC1 FOXG1 FSCN1 FTHL17 FXYD3 FZD4 FZD7 FZD9 GABBR2 GABRA5 GABRP GAL GATA3 GBP1 GFRA3 GJA1 GJB5 GLIPR2 GLYATL2 GNLY GNPNAT1 GPR12 GPT2 GPX2 GSE1 GSTM3 GSTP1 GZMB HAO1 HAPLN3 HK1 HMGCS2 HORMAD1 HSPB3 HSPB8 HTN1 HTRA1 IDO1 IFRD1 IGF2BP2 IGFBP2 IL1A IL1B IMPA2 INAVA ITGA6 ITM2C IVL JAG1 KDM4B KDSR KIF1A KLHL34 KLK5 KLK6 KLK7 KLK8 KLK9 KRT16 KRT17 KRT5 KRT6A KRT6B KRT6C KRT75 KRT78 KRT79 KRT81 KRT83 KRT85 LAD1 LALBA LAMC2 LAMP3 LARP6 LCN2 LDHB LEMD1 LGALS7 LIN28B LIPH LMO4 LOX LPIN1 LRBA LTB LY6D LYN LYZ MAFG MAGEA4 MAGEB4 MAPK3 MARCO MATN4 MB MCCC2 MED13L MFAP5 MFGE8 MGRN1 MIA MMP10 MMP12 MMP14 MMP20 MMP7 MMP9 MOG MRPS14 MSLN MSX2 MT1X MUC1 MX1 MYH9 NAIP NAT1 NCAN NCCRP1 NCOA7 NDRG1 NFE2L3 NFIB NKX1-2 NR2E1 NRG1 NSG1 NUDT15 OCA2 ODAM ODC1 OLAH P3H2 PAM PDCD4 PDGFRA PDPN PEBP1 PFKP PGLYRP3 PHGDH PI3 PKP1 PLAT PLCG2 PLOD1 PLSCR1 POLR2F POLR3E POSTN PPM1H PPP1R14C PPP1R15A PRB1 PRDM13 PROKR2 PROM1 PRR27 PRSS33 PSAPL1 PSAT1 PSMB10 PTGES PTHLH PTK7 PTPRM PTPRN2 PTPRZ1 RAB31 RALGPS1 RARRES1 RASD2 RASGEF1C RDH10 REEP5 REG1A RERG RGL2 RGMA RGR RGS5 RHCG RLBP1 ROPN1 ROPN1B RTP3 RUNX3 S100A2 S100A7 S100A8 S100A9 S100P SBSN SCEL SCRG1 SDC1 SEC16A SEL1L3 SELENBP1 SENP3 SERPINB12 SERPINB3 SERPINB4 SERPINB5 SERPINE2 SERPINH1 SFN SFRP1 SGCE SHC2 SIAH2 SLC11A2 SLC15A1 SLC1A6 SLC26A9 SLC39A12 SLC39A6 SLC40A1 SLC5A6 SLC6A14 SLC6A2 SLC7A5 SLPI SMR3A SMR3B SNORC SOD2 SOX10 SOX11 SOX8 SPOCK2 SPRR1A SPRR1B SPTAN1 STT3A SVEP1 SYNM TAFA3 TAP1 TBPL1 TCEA3 TFAP2C TFPI2 TLE3 TLX3 TMEM158 TMSB15A TMSB15B TNC TNFRSF21 TP63 TRIM2 TRIM29 TRIM43 TRIM43B TRIML2 TRPM8 TRPS1 TTLL4 TTYH1 TUSC3 UBASH3B UBD UBE2U UPP1 VCL VGLL1 VRTN WWP1 XAGE2 XAGE5 XBP1 YBX1 YBX3 YPEL3 ZFP42 ZMIZ1 ZNF462 ZNF532 ZP4

Column: pnas.2406837121.sd04.xlsx-Sheet1-AR
Genes (1175): AASS ABCA1 ABCA5 ABCC1 ABCC4 ABCC5 ABCG1 ABHD2 ABHD3 ABI2 ABLIM1 ABR ACAA1 ACAD8 ACADSB ACAT2 ACHE ACKR3 ACO1 ACP3 ACSL3 ACTN1 ACTRT3 ACVR1 ADAM17 ADAM2 ADAM9 ADAMTS1 ADCY1 ADCYAP1 ADD3 ADGRG6 ADGRV1 ADK ADORA2B ADPGK ADPRM ADRM1 AFF3 AGER AGO4 AGPAT2 AGPAT5 AGR2 AGRN AHNAK2 AKAP1 AKAP12 AKT1 ALDH1A3 ALDH4A1 ALG2 AMD1 AMT ANAPC1 ANGPT2 ANKH ANKRD13A ANKRD16 ANKRD37 ANTXR1 ANXA4 ANXA9 AP2S1 APC APCDD1 APIP APP APPBP2 ARCN1 ARF1 ARF4 ARFGAP3 ARG2 ARHGAP18 ARHGEF10 ARHGEF17 ARHGEF2 ARID3A ARID5B ARL1 ARL6IP5 ARMC12 ARNT ARNT2 ARPC1B ARSG ASAP2 ASNS ASRGL1 ATAD2 ATF3 ATF4 ATF7 ATG101 ATIC ATP1A1 ATP1B1 ATP2B1 ATP2B4 AUTS2 AZGP1 B2M B4GALT1 BABAM2 BAMBI BARD1 BBS4 BCAP29 BCHE BCL9 BIK BLOC1S6 BMPR1A BMPR1B BPHL BTD BTG1 BTG2 BTG3 C14orf132 C1orf116 C1orf21 C8orf76 C9orf72 C9orf78 CA12 CABLES1 CACNB3 CADPS2 CALD1 CALML4 CALU CAMK2B CAMK2N1 CAMKK2 CANT1 CAP1 CAP2 CAPRIN1 CAPRIN2 CAPZB CARMIL1 CARS1 CBFA2T2 CBLL1 CBLN2 CBX1 CBX4 CCDC14 CCDC141 CCND1 CCND3 CCNG1 CCT4 CD4 CD46 CD83 CDC14B CDC42BPA CDC42EP2 CDC42EP3 CDCA7L CDH15 CDH26 CDK2AP2 CDK6 CDK8 CDKN2D CDON CDYL2 CEBPD CEBPG CEMIP2 CENPN CEP44 CEP57 CERK CFAP70 CGNL1 CHAF1A CHD4 CHKA CHPT1 CITED2 CLCN3 CLDN12 CLDN8 CLGN CLK1 CLK2 CLSTN1 CLU CMC2 CNKSR3 COASY COG5 COL14A1 COL16A1 COL18A1 COL5A2 COL9A2 COLEC12 COPG1 COPS3 COPS7A CORO2A COTL1 COX17 COX5A CPD CPEB3 CPNE3 CPS1 CRAT CREB3L2 CREB3L4 CRELD2 CREM CRIP1 CRISPLD2 CRLS1 CRY1 CRYZ CSGALNACT1 CSMD1 CSNK1A1 CTBP1 CTH CTNNA2 CTNND1 CTSB CTSH CUL1 CXCR4 CYB561A3 CYB5A CYC1 CYCS CYFIP2 CYP1A2 CYP2U1 CYP39A1 CYP51A1 CYTH1 CYTH3 DBI DCAF6 DCAF7 DDB2 DDC DDO DDR1 DDX21 DDX39A DEGS1 DENND2B DEPTOR DERL2 DGAT2 DGKH DHCR24 DHRS2 DIAPH2 DIO1 DIPK2A DIS3L DLX1 DNAI7 DNAJB14 DNAJB9 DNAJC1 DNAJC10 DNAJC3 DNASE2B DNM1L DPYSL2 DSC2 DSEL DSG2 DUSP4 DUSP5 EAF2 EBP ECI2 EDEM3 EDN2 EEF1A2 EFCAB11 EFCAB12 EFHC2 EFHD1 EFNA5 EFNB1 EFNB2 EIF1 EIF2S3 EIF3I EIF4A2 EIF4B ELAPOR1 ELAPOR2 ELF3 ELK4 ELL2 ELMOD2 ELOC ELOVL5 ELOVL6 ELOVL7 EML3 EMP2 ENC1 ENDOD1 ENO2 ENPP5 ENTREP1 EPHA3 EPHX1 EPRS1 EPS15 EPS8 ERBB2 ERBB3 ERGIC2 ERN1 ERRFI1 ETFB ETFDH EXTL2 F5 F8 FADS1 FAM111B FAM114A2 FAM117B FAM13A FAM177A1 FAM3C FAS FASN FAXC FBL FBXO38 FBXW2 FCHSD2 FDFT1 FGD4 FGF13 FICD FIGNL1 FKBP5 FLOT2 FN1 FOLH1 FRK FSCN1 FSTL1 FTH1 FUT8 FXYD3 FYRD1 FZD3 FZD4 FZD5 G6PD GABRB3 GADD45A GADD45G GALK2 GALNT1 GALNT10 GALNT7 GARNL3 GASK1B GATA2 GATD3 GCA GCFC2 GCG GCLM GDF15 GET1 GFM1 GFPT1 GFPT2 GHR GIMAP2 GLDC GLG1 GLI3 GLMP GLRX2 GLUD2 GLYATL1 GLYATL2 GMPPA GMPPB GNAI3 GNMT GOLGA4 GOLPH3 GOT1 GPAM GPD1L GPER1 GPR137B GPR160 GPR63 GRAMD1C GRB10 GREB1 GRHL1 GRIK1 GSC GSDME GSR GSTK1 GSTM3 GTF2E1 GTF2E2 GUCY1A1 GUSB GYS1 H1-0 H1-2 H2AC6 H2AZ1 H3C1 H3C10 H3C12 H3C2 H3C3 H3C4 H3C6 H3C7 H3C8 H4C1 H4C11 H4C12 H4C13 H4C14 H4C15 H4C16 H4C2 H4C4 H4C5 H4C6 H4C8 H4C9 HACL1 HCFC2 HEBP2 HECTD2 HERC3 HERPUD1 HES6 HGD HIBADH HIPK2 HK2 HLA-E HLTF HMGCL HMGCR HMGCS1 HOMER2 HOXB13 HOXC13 HOXC9 HPGD HPR HS3ST1 HSD11B2 HSD17B11 HSD17B14 HSD17B4 HSPA13 HSPA4L HSPE1 HTR2C HYAL1 HYAL3 HYOU1 IARS1 ICAM3 ID1 ID2 ID3 IDE IDH1 IDI1 IFIT2 IFNGR2 IFRD2 IGF1R IGF2 IGFBP2 IGFBP3 IL1R1 IL1RN IL36R ILF3 IMPDH1 IMPDH2 INPP4B INPP5A INSIG1 INTS10 IQCB1 IQGAP2 IRF2BPL IRX3 IRX5 ITGAV ITGB1 ITPR1 ITPRID2 JAG1 JMJD1C JUP KAT2A KCNJ2 KCNMA1 KCNN2 KCNS3 KCTD3 KCTD9 KDELR2 KDELR3 KDM6A KHDRBS3 KIF5B KLF10 KLF13 KLF4 KLF5 KLHL1 KLHL13 KLHL23 KLHL24 KLK2 KLK3 KLK4 KRT18 KRT19 KRT6A KRT6C KRT8 KYNU L1CAM LAMA1 LAMA3 LAMC1 LARP4B LASP1 LCP1 LDHA LDLR LGALS8 LIFR LIMCH1 LIN7B LIPA LMAN1 LMO4 LONRF1 LOX LPAR3 LPIN1 LRBA LRCH1 LRIG1 LRIG3 LRRC31 LRRC49 LRRC59 LRRC8A LRRFIP2 LRRN1 LUZP2 LY6E MACIR MAF MAK MAL2 MALT1 MANBA MANEA MANF MAOA MAP2 MAP2K4 MAP2K6 MAP3K8 MAP4K1 MAP7 MAP7D1 MAPK12 MAPK6 MAPKAPK3 MAPRE2 MAPT MAST4 MATN2 MB MBOAT2 MCCC2 MCEE MCFD2 MDK ME1 ME2 MEF2A MERTK MESP1 MGAT1 MGAT2 MGAT4A MGMT MICAL1 MID1 MKLN1 MLPH MMAA MMP10 MMP16 MMP2 MOCOS MPC2 MPHOSPH9 MPZL1 MRPL12 MRPL33 MRPS18A MRPS27 MSMO1 MST1 MT2A MTF1 MTFP1 MTHFD2 MTMR9 MTOR MTREX MTURN MXD1 MXI1 MYB MYC MYDGF MYH1 MYL12A MYLK MYNN MYO5C NAB1 NABP1 NANS NAP1L3 NAT1 NAV1 NCAPD3 NCBP2 NCOA4 NCOA7 NDFIP2 NDRG1 NDUFA9 NDUFAF4 NEBL NEDD4L NEK1 NEK6 NET1 NETO1 NFAT5 NFIB NFIL3 NFIX NFKB1 NFKBIA NFRKB NGLY1 NIBAN1 NINJ1 NIPSNAP3A NKX3-1 NLGN1 NLGN4X NME3 NOS3 NOSTRIN NPAT NPC1 NPPC NR1D1 NR1D2 NR2C1 NR4A1 NREP NRP1 NSG1 NTAQ1 NUBP1 NUCB2 NUCLEOLIN NUDT9 NUP58 NUP93 NXPH1 OCLN ODC1 OGT OPRK1 OPTN ORC5 ORM1 ORM2 OSR2 OTUD7B OTULINL PA2G4 PACS1 PACSIN2 PAK1 PAK1IP1 PAK2 PALM PAPSS1 PARP4 PBX1 PBX2 PCCA PCDH1 PCDH11Y PCOLCE PCSK6 PCTP PCYT2 PDE4A PDHA1 PDIA5 PDK2 PDLIM5 PDXK PEA15 PEG3 PELI2 PER3 PEX10 PEX6 PFKFB2 PFKL PFKM PFKP PGC PGM3 PHF12 PHF8 PHGDH PHLDA2 PHLDB1 PHLDB2 PHYH PIAS1 PICALM PIK3CB PIK3IP1 PIK3R1 PIK3R3 PIP4K2B PITHD1 PITPNB PKIA PKIB PKNOX2 PKP4 PLA2G2A PLCB4 PLD1 PLD3 PLEKHB1 PLEKHH1 PLPP1 PLPP2 PLPP5 PLPP6 PMEPA1 PML PMM2 PMS2 PNMA1 PNPLA8 PODXL PODXL2 POLR1D POLR1E POLR3E PPFIBP1 PPFIBP2 PPIC PPM1D PPM1K PPM1M PPP1CB PPP1R11 PPP2CB PPP2R2A PPP3CB PRAC1 PRAME PRDX4 PRIM1 PRKAA1 PRKCA PRKCH PRKD1 PRMT2 PROM2 PROSER2 PSAT1 PSMA1 PSMA6 PSMD8 PTGER4 PTK2B PTMA PTMS PTPN1 PTPN14 PTPN21 PTPN9 PTPRM PTPRR PUM3 PURA PWWP3B PYGB PYROXD2 QDPR RAB1A RAB27A RAB3B RAB3GAP1 RAB3IP RAB4A RAB7A RAB8A RABIF RAI14 RALB RALGPS1 RALGPS2 RALY RAP1GAP RARA RASSF5 RAVER2 RBBP9 RBL2 RBM3 RBM5 RBM6 RBMX RBX1 RCAN3 RCN1 RDH10 REEP5 RELN RETREG1 RFX3 RFX5 RGL1 RGS10 RGS16 RGS2 RHOB RHOU RIN2 RIOK1 RLN2 RNF144B RNF43 RNFT2 RO60 ROR1 ROR2 RPL13A RPN1 RPS27A RPS6KA3 RRAGD RRAS RRM2 RRP12 RTN4R S100A11 SALL2 SAMD15 SAP18 SASH1 SAT1 SBDS SC5D SCAP SCD SCNN1A SDCBP SDF2L1 SDHA SEC11C SEC13 SEC14L1 SEC14L2 SEC23B SEC24A SEC24B SEC24D SEC61B SEC61G SEC63 SEL1L SELENBP1 SELENOP SELENOS SEMA3B SEMA6A SERP1 SERPINB5 SERPINI1 SESN1 SESN3 SETBP1 SFPQ SGK1 SGK3 SH3RF1 SHROOM3 SI SIM2 SIPA1L2 SKAP2 SLC12A2 SLC12A6 SLC15A2 SLC16A14 SLC16A6 SLC18B1 SLC25A20 SLC25A33 SLC26A2 SLC26A3 SLC27A2 SLC29A2 SLC31A2 SLC33A1 SLC35B1 SLC35F2 SLC38A2 SLC39A7 SLC3A2 SLC41A1 SLC43A1 SLC44A1 SLC44A4 SLC45A3 SLC50A1 SLC7A11 SLC7A2 SLITRK3 SLITRK6 SMAD1 SMAD3 SMAD6 SMAD7 SMARCA2 SMARCA4 SMARCC2 SMARCD3 SMPD1 SMPD2 SMS SNAI2 SNAP23 SNAP25 SNAPC2 SNAPC3 SNAPC4 SNAPC5 SNRK SNX19 SNX25 SOCS2 SORBS2 SORD SORL1 SOX9 SPATA2 SPCS3 SPDEF SPOCK1 SPRY1 SPRYD7 SPTLC3 SQLE SQOR SRCIN1 SREBF2 SRF SRGAP3 SRP19 SRP54 SRPRB SRRM2 SRSF2 SRSF5 SS18 SSBP2 SSR1 SSR3 ST3GAL1 ST3GAL4 ST6GALNAC1 ST7 STARD3NL STC2 STEAP4 STIP1 STK17B STK3 STK39 STRBP STYK1 SUOX SURF4 SUSD4 SUSD6 SWT1 SYTL2 TACC2 TARBP1 TARP TARS3 TAX1BP1 TBC1D1 TBC1D4 TBC1D8 TBX15 TCFL5 TDP1 TEAD4 TERF1 TESK1 TFF3 TGIF1 TGM3 THBS1 THRA THRAP3 THRB THYN1 TIMM23 TIMP2 TIPARP TKT TLE1 TLE3 TLL1 TLN2 TM4SF1 TM7SF3 TMCC3 TMED5 TMEFF2 TMEM140 TMEM144 TMEM184C TMEM268 TMEM39A TMEM50A TMEM79 TMEM87B TMPRSS2 TNFAIP3 TNFAIP8 TNFRSF10B TNFRSF1A TNFRSF21 TP53INP1 TPCN1 TPD52 TPM1 TRAM1 TRAP1 TRIB1 TRIB3 TRIM32 TRIM36 TRIM45 TRIM48 TRIM52 TRPS1 TSC2 TSC22D1 TSPYL2 TTLL6 TTN TULP4 TUT1 TUT7 TWIST1 TXNDC12 TXNDC16 TXNDC9 TXNIP UAP1 UBAP2L UBE2G1 UBE2I UBE2J1 UBP1 UFM1 UGT2B15 UGT2B17 UGT2B28 UPP1 UROD USP33 VAPA VARS2 VEGFA VGLL4 VIM VIPR2 VLDLR VOPP1 VTA1 WARS1 WASHC3 WDR41 WDR6 WDR91 WIPI1 WLS WWC1 WWP1 XBP1 XPA XPC XRCC2 XRCC5 XRCC6 YARS1 YEATS2 YIPF1 ZBTB1 ZBTB10 ZBTB16 ZBTB34 ZBTB43 ZCCHC9 ZFHX4 ZHX2 ZIC2 ZKSCAN1 ZMIZ1 ZNF133 ZNF177 ZNF350 ZNF365 ZNF462 ZNF77 ZWINT

Column: pnas.2406837121.sd04.xlsx-Sheet1-KRAS
Genes (307): A2M ABCB1 ACE ACP3 ADAM17 ADAM8 ADAMDEC1 ADGRA2 ADGRD2 ADGRL4 AKAP12 AKT2 ALDH1A2 ALDH1A3 ALPP AMELY AMMECR1 ANGPTL4 ANKH ANO1 ANO2 ANXA10 APOD ARG1 ATG10 ATP12A AVL9 BAIAP3 BIRC3 BMP2 BMP6 BPGM BTBD3 BTC C3AR1 CA2 CAB39L CALB1 CASS4 CBL CBR4 CBX8 CCL16 CCL20 CCL22 CCND2 CCSER2 CD37 CDADC1 CDSN CEACAM1 CEACAM3 CFAP43 CFB CFH CFHR2 CIDEA CLEC4A CLPS CLSTN2 CMA1 CMKLR1 COL9A1 COL9A3 COXFA4L2 CPE CRCT1 CROT CSF2 CSF2RA CTNNA2 CTSS CXCL10 CXCL2 CXCL3 CXCR4 CYB5R2 DCBLD2 DHRS9 DNAJA4 DNMBP DOCK2 DUSP6 EFNA5 EMP1 ENG EPB41L3 EPHB2 EREG ERO1A ESM1 ETS1 ETV1 ETV2 ETV4 ETV5 EVI5 F13A1 F2RL1 FBXO4 FCER1G FCRL2 FGF9 FLT4 FMO2 FUCA1 G0S2 GABRA3 GADD45G GALNT3 GFI1 GFPT2 GJA8 GLRX GNG11 GPNMB GPR37L1 GPRC5B GSG1 GUCY1A1 GULP1 GYPC H2AC13 H2BC3 HAS2 HBEGF HDAC9 HDLBP HKDC1 HOXD11 HSD11B1 HSD17B2 ID2 IGF2 IGFBP3 IKZF1 IL10RA IL13RA2 IL17RB IL1B IL1R2 IL1RAPL1 IL2RG IL33 IL33R IL36R IL37 IL7R INHBA IRF8 ITGA2 ITGB2 ITGBL1 JUP KCNA10 KCNA2 KCNAB3 KCNC2 KCNJ14 KCNJ16 KCNK15 KCNK3 KCNN4 KIF24 KIF5A KIF5C KLF4 KLK12 KLK6 KRT33B KRT34 LAPTM5 LAT2 LCP1 LIF LILRA6 LY96 LYL1 MACF1 MAFB MAGEA9 MALL MAP3K1 MAP4K1 MAP7 MAPK4 MGLL MKRN3 MMD MMP10 MMP11 MMP9 MPZL2 MTMR10 MYCN NALF2 NAP1L2 NFE2 NGF NIN NPAS1 NPPB NR0B2 NR1H4 NRL NRP1 OCA2 OPRPN OR2C1 OSGIN1 PCDH11X PCDHGA11 PCP4 PCSK1N PDCD1LG2 PDE2A PDE3B PECAM1 PEG3 PIGR PLAT PLAU PLAUR PLEK2 PLVAP PPBP PPP1R15A PRB4 PRDM1 PRELID3B PRKG2 PRRX1 PSCA PSMB8 PTBP2 PTCD2 PTGS2 PTPRR RABGAP1L RBM4 RBMY1A1 RBP4 RELN RETN RGS16 S100A5 SAMD14 SATB1 SCEL SCG3 SCG5 SCN1B SDCCAG8 SEMA3B SERPINA3 SLPI SMPX SNAP25 SNAP91 SOX17 SOX9 SPACA1 SPARCL1 SPINK1 SPON1 SPON2 SPP1 SPRR2B SPRY2 ST6GAL1 STC1 STRN STX1A SYP TAAR5 TAGLN3 TERT TFPI TLR8 TMEM100 TMEM158 TMEM176A TMEM176B TMPRSS11E TMPRSS4 TNFAIP3 TNFRSF1B TNNT2 TOR1AIP2 TPH1 TRAF1 TRIB1 TRIB2 TSPAN1 TSPAN13 TSPAN7 USH1C USH2A USP12 VWA5A WDR33 WNT16 WNT7A YRDC ZNF277 ZNF639 ZP4

Column: pnas.2406837121.sd04.xlsx-Sheet1-E2F
Genes (200): AK2 ANP32E ASF1A ASF1B ATAD2 AURKA AURKB BARD1 BIRC5 BRCA1 BRCA2 BRMS1L BUB1B CBX5 CCNB2 CCNE1 CCP110 CDC20 CDC25A CDC25B CDCA3 CDCA8 CDK1 CDK4 CDKN1A CDKN1B CDKN2A CDKN2C CDKN3 CENPE CENPM CHEK1 CHEK2 CIT CKS1B CKS2 CNOT9 CSE1L CTCF CTPS1 DCK DCLRE1B DCTPP1 DDX39A DEK DEPDC1 DIAPH3 DLGAP5 DNMT1 DONSON DSCC1 DUT E2F8 EED EIF2S1 ESPL1 EXOSC8 EZH2 FASTKD4 GINS1 GINS3 GINS4 GSPT1 H2AX H2AZ1 HELLS HMGA1 HMGB2 HMGB3 HMMR HNRNPD HUS1 ILF3 ING3 IPO7 JPT1 KIF18B KIF22 KIF2C KIF4A KPNA2 LBR LIG1 LMNB1 LUC7L3 LYAR MAD2L1 MCM2 MCM3 MCM4 MCM5 MCM6 MCM7 MELK MKI67 MLH1 MMS22L MRE11 MSH2 MTHFD2 MXD3 MYBL2 MYC NAA38 NAP1L1 NASP NBN NCAPD2 NME1 NOLC1 NOP56 NUDT21 NUP107 NUP153 NUP205 ORC2 ORC6 PA2G4 PAICS PAN2 PCNA PDS5B PHF5A PLK1 PLK4 PMS2 PNN POLA2 POLD1 POLD2 POLD3 POLE POLE4 POP7 PPM1D PPP1R8 PRDX4 PRIM2 PRKDC PRPS1 PSIP1 PSMC3IP PTTG1 RACGAP1 RAD1 RAD21 RAD50 RAD51AP1 RAD51C RAN RANBP1 RBBP7 RFC1 RFC2 RFC3 RNASEH2A RPA1 RPA2 RPA3 RRM2 SHMT1 SLBP SMC1A SMC3 SMC4 SMC6 SNRPB SPAG5 SPC24 SPC25 SRSF1 SRSF2 SSRP1 STAG1 STMN1 SUV39H1 SYNCRIP TACC3 TCF19 TFRC TIMELESS TIPIN TK1 TMPO TOP2A TP53 TRA2B TRIP13 TUBB TUBG1 UBE2S UBE2T UBR7 UNG USP1 WDR90 WEE1 XPO1 XRCC6 ZW10

Column: pnas.2406837121.sd04.xlsx-Sheet1-Wnt
Genes (150): APC APC2 AXIN1 AXIN2 BTRC CACYBP CAMK2A CAMK2B CAMK2D CAMK2G CCND1 CCND2 CCND3 CER1 CHD8 CHP1 CHP2 CREBBP CSNK1A1 CSNK1A1L CSNK1E CSNK2A1 CSNK2A2 CSNK2B CTBP1 CTBP2 CTNNB1 CTNNBIP1 CUL1 CXXC4 DAAM1 DAAM2 DKK1 DKK2 DKK4 DVL1 DVL2 DVL3 EP300 FBXW11 FOSL1 FRAT1 FRAT2 FZD1 FZD10 FZD2 FZD3 FZD4 FZD5 FZD6 FZD7 FZD8 FZD9 GSK3B JUN LEF1 LRP5 LRP6 MAP3K7 MAPK10 MAPK8 MAPK9 MMP7 MYC NFAT5 NFATC1 NFATC2 NFATC3 NFATC4 NKD1 NKD2 NLK PLCB1 PLCB2 PLCB3 PLCB4 PORCN PPARD PPP2CA PPP2CB PPP2R1A PPP2R1B PPP2R5A PPP2R5B PPP2R5C PPP2R5D PPP2R5E PPP3CA PPP3CB PPP3CC PPP3R1 PPP3R2 PRICKLE1 PRICKLE2 PRKACA PRKACB PRKACG PRKCA PRKCB PRKCG PRKX PSEN1 RAC1 RAC2 RAC3 RBX1 RHOA ROCK1 ROCK2 RUVBL1 SENP2 SFRP1 SFRP2 SFRP4 SFRP5 SIAH1 SKP1 SMAD2 SMAD3 SMAD4 SOX17 TBL1X TBL1XR1 TBL1Y TCF7 TCF7L1 TCF7L2 TP53 VANGL1 VANGL2 WIF1 WNT1 WNT10A WNT10B WNT11 WNT16 WNT2 WNT2B WNT3 WNT3A WNT4 WNT5A WNT5B WNT6 WNT7A WNT7B WNT8A WNT8B WNT9A WNT9B
